Source: Rummagene, which extracts columns of genes from supplementary tables. Genes are given as human symbols even where the study used another organism, and not in the table's order.

Genes (6): CYP4F12, CYP4F11, CYP4A11, CYP4X1, CYP4F2, CYP4Z1
Column: v1.xml-Table_1-Enzyme

Paper: PMC4245146
